Paper: PMC11562865
Gene lists read by software from the paper's tables and supplementary files (Rummagene). Names were converted to human gene symbols, whatever the organism studied; row order is not kept.

Column: 40364_2024_685_MOESM6_ESM.docx-1-Primer
Genes (6): CCL17, CCL18, CCL22, CD68, GAPDH, IL1B
